Paper: PMC8572951
Gene lists read by software from the paper's tables and supplementary files (Rummagene). Names were converted to human gene symbols, whatever the organism studied; row order is not kept.

Column: 40529_2021_Article_327.nxml--Ecological_groups
Caption: 14% of the Altai highland flora (AHF), where 996 species of vascular plants from 3**2**  Floristic composition of the studied R. rosea study plotsHPMPPМXMXMPtHXPt
Genes (5): FUT1 PPP1CB OCA2 HP MX1
